Paper: PMC10773649
Gene lists read by software from the paper's tables and supplementary files (Rummagene). Names were converted to human gene symbols, whatever the organism studied; row order is not kept.

Column: KRNB_21_2293343.nxml--Target_gene
Caption: and their target genes has also been summarized in diseases caused by mitochondrial dysfunction (**Table 2**)  The predicted interaction between exo-miRNAs and genes in diseases caused by mitochondrial dysfunctionCPT1ASOCS6Possibly COX6A2Possibly IRAK1UpPossibly COX10XIAPBcl-2PPARγHOMX1,SERPINA1,MMP1PGC-1αArl-2HSP60ERRFI1NDUFA4MICU1PINK1Possibly HIF-1HIPK3LHX6
Genes (11): BCL2, COXFA4, CPT1A, ERRFI1, HIPK3, HSPD1, LHX6, MICU1, PINK1, SOCS6, XIAP
